Gene lists read by software from the paper's tables and supplementary files (Rummagene). Names were converted to human gene symbols, whatever the organism studied; row order is not kept.

Genes (19): BAMBI, BMP15, BMP2, BMP4, BMP5, BMP6, BMP7, BMPR1B, BMPR2, CDC73, CPEB2, PCNA, SMAD1, SMAD2, SMAD3, SMAD4, SMAD5, SMAD9, TGFBR1
Column: main.pdf-1-Genes

Paper: PMC9700011
